Gene lists read by software from the paper's tables and supplementary files (Rummagene). Names were converted to human gene symbols, whatever the organism studied; row order is not kept.

Genes (329): CTNND2, CNKSR3, ATXN1, CNTLN, SUMF1, CDC20B, LDOC1, SPANXA2, ZNF462, MAF, TXN, KDR, AGPAT4, BTN1A1, ME3, CHL1, PTPRM, OPRM1, KCNJ8, KLHL14, PTPRD, CTTNBP2, PPDPFL, PRDX4, STK32A, KCNJ15, RFTN1, LIMCH1, ZNF184, CSTF2T, PRKG1, MSH3, NPR3, PDZRN4, CHST9, TTC39B, NR3C2, FBP2, FOXO1, KCNIP4, PRDM5, EDN1, MED30, DUSP10, EBF1, HOXC10, ARHGEF3, TNFAIP8, KDM4C, H3C8, ZNF385D, FREM1, IL1RAPL2, LRRC4C, VAV3, HOXC12, DPYSL3, CNTN3, ST6GALNAC3, SHTN1, FOXP1, VTI1A, HDGFL1, TMEM174, PACRG, KICS2, H4C8, E2F7, ETV6, NAALADL2, RASGRF2, GATA3, H2AC8, SPANXB1, UTRN, ADGRF1, ASTN2, MAP2K6, FGF20, SMARCA1, RARS1, NDNF, MAML3, SERPINA7, CCDC81, ITGA6, ONECUT1, KATNAL1, KIT, BLID, SPANXA1, BTN3A1, GRIA3, PGM1, PALLD, CACHD1, H4C7, SLC25A26, FMN1, HOXC13, ETS1, GALNT10, LYPD6B, GOLGA4, GFOD1, IQGAP2, ENPEP, PAPPA, ROR1, TLE4, FGGY, MPPED2, CRIM1, ARID5B, L3MBTL4, ZBTB14, UCHL1, H2BC9, XYLT1, ACTL7A, SPANXD, ELP1, STXBP6, BTN2A2, DIAPH3, LSAMP, FAM13A, ST6GALNAC5, HMGA2, PRKN, PLCB4, NTNG1, PCDH19, PIGK, FBN1, MN1, P3H2, BCL11A, HOXB1, TMEM200C, PALM2AKAP2, LAMA1, MECOM, LYPD6, WWOX, FRMPD4, TNFRSF21, APP, COL25A1, C4orf51, CEP83, AOPEP, SLC25A24, LMX1A, DLGAP1, PKP4, ARHGAP6, ABCC4, PWWP3B, H4C6, ELP4, ABCC9, AMELX, NPAS3, AUTS2, LRRN1, RIPOR2, SEMA6A, UBE2E2, LAPTM4B, PBX1, ENO4, SRGAP1, RNF150, DAP, EPB41L3, NRXN3, LMO7, ADGRV1, RYR2, RBPMS, ARHGAP28, C8orf34, MATN2, NFIB, DOCK10, MICU3, MGST2, SH3GL2, RAB12, H4C5, PTCHD1, CHST11, SLC71A2, AFF2, STMND1, RBM24, FLNB, HLF, STXBP4, ST6GAL2, GZMA, IL1RAPL1, TMEM171, UGT2B15, C9orf152, APBB2, TNIK, ZFPM2, AQP4, NRK, H3C7, ACTL7B, WDSUB1, ZNRF3, PIP5K1B, PTPN3, GZMK, TRPM3, SORBS1, PITX2, GREM1, PARD3B, BTN3A3, CTNNA3, H1-3, CYYR1, PRKCH, MSI2, SAMD3, FBP1, SPATS2L, HNMT, BMPR1B, MAN2A1, SOX2, PDGFD, ADRA1B, IPCEF1, TNFRSF11B, PRSS23, NRG1, ESM1, JAKMIP2, EFNA5, CAP2, PLXNC1, THRB, ISL1, KIF13A, SPANXC, IL12B, DMAC1, ERG, KLF12, LDLRAD3, UGT2B17, BACH2, TMEM200A, PRKD1, NSUN3, AKAIN1, ST8SIA1, ZNF827, NRSN1, FZD7, PHACTR1, C1orf21, DAOA, SCG5, LPP, CHRM3, ZP4, PLS3, PRMT6, BTN3A2, PREX2, SLMAP, KANK1, TENM2, HOXC11, DAPL1, FILIP1L, H3C6, ITGA9, TRIM32, MALRD1, CMSS1, BTN2A1, ARHGAP10, PLCL1, KIF5C, VAX1, LRRC30, WDR72, EXT1, LRIG1, KIAA2012, KCNJ16, PRPS2, GAREM1, RCN1, NKAIN2, MEP1B, SYNE1, EPM2A, NFIA, PLXDC2, CDK15, OXNAD1, DDX53, PACRGL, MED12L, WWC1, MMAA, DDI1, CLRN1, GRM7, PAX6, TRIM44, GPC6, CDH2, GPC5, AFF3, CARMIL1, DCDC2, TANC1, ADAMTS1, SULF1
Column: pone.0173723.s008.xlsx-A_genes_in_dLOCKs-AML_A_CD34__alpha0dot01
Caption: Table A in **S7 Table**  Gene sets.This file contains ten tables labeled A–D.(XLSX)  Click here for additional data file

Genes (1843): SPANXC, KRTAP12-3, FAAH2, AR, ZNF676, TAS2R16, OLFM2, ADGRA1, ZNF230, DPY19L1, KRTAP10-3, HNRNPCL4, SSX4, MAGED4B, SPATA31C1, ZNF382, NPIPA1, ATP13A1, ZNF561, RFPL4A, DUSP9, GTF2F1, ZNF714, ANKRD30A, SHISA2, ZNF423, NOMO1, GLOD5, VSTM2A, RDH8, C19orf81, ZNF816-ZNF321P, NOC4L, ZNF716, RAB28, KRTAP27-1, MC2R, SGCB, CDX4, AKAP6, TRIM64C, VSTM2B, PDZK1IP1, SPATA18, CNGA2, VCX3B, SLCO1C1, SLC5A2, PPDPFL, OCA2, GREM2, ZNF404, ZNF615, TNFSF11, TMEM132C, THBS2, CCDC171, PKP3, NUBPL, TDRP, ALG13, ADAM12, IZUMO2, CCBE1, KLHL3, UNC5D, SPATA31D1, EXD3, PRDM2, FAM86B1, AJAP1, SLC45A2, PCDHA4, VSTM5, CPAMD8, CT47A9, VIPR2, PRRG1, CYP2C9, DCHS2, PCDHGB5, ZNF829, PCDHA1, ZNF253, RPL10, KRTAP22-2, TSHZ3, OR7G1, NAPSA, ZNF10, KRTAP20-3, USP46, ZNF700, ANOS1, ADARB2, HEPHL1, ARSD, EHMT1, TAC1, SPATA19, TMEM18, MAGI1, ZNF141, LRPAP1, SALL1, CSAG3, SLC35A2, NPR3, NBPF15, NTM, ZNF502, CSAG1, TMEM132B, WTIP, ZNF263, BAIAP2L1, CARD11, ZNF793, AKR1C4, ZNF304, ZNF665, ZNF675, SYT17, ZNF99, FAM156A, ZNRF4, MAGEH1, NAP1L2, KRTAP10-2, NOTCH3, OR2G6, ACTR3B, ZNF283, CHODL, FATE1, PCDHA5, ZNF558, MPPED2, CHRDL1, ERICH1, KRTAP21-3, PCDHA13, SAXO1, ZNF727, WARS2, PCDHA12, ZNF329, SHFL, CTAG1A, ZNF549, EGFLAM, HS6ST3, LMCD1, ZNF587B, CAV3, SPTLC3, NUDT7, RFC3, MBD3L1, UPRT, LRATD2, LAS1L, OR1I1, ZNF420, MACROD2, PPARGC1A, ZSCAN20, GAGE1, ACR, KRTAP10-12, DYNC2I1, OR2V1, ADCY2, C10orf90, OR5M8, RXRA, NCKAP5, TCERG1L, DRAM2, MPPED1, C2CD4C, GRIN2A, ZNF730, ZNF556, ZC3H12B, PCDHB1, CST5, PCDHB9, TTC23L, ZNF440, G6PD, ELFN1, MAGED1, FTHL17, EEF2KMT, FIBIN, PSG1, CACNA1B, PORCN, NRXN1, ZNF625, DEFB123, ADAMTS9, OBP2A, THNSL1, NXF2, PID1, HS3ST1, TRO, DDX53, ZNF763, ATCAY, ZNF430, OR2M4, ZNF728, PCSK4, CFAP107, ARHGAP21, SCGB2B2, CHFR, AKR1C3, ZFHX3, ZNF865, ZNF317, FRG1, SULT2A1, TEX101, REG3A, ZNF695, OR2V2, STS, DHRSX, FOLH1, CST1, MYOM2, ANKRD30BL, PCDHGA10, PLA2G2F, ZNF302, OR5AR1, ZNF112, ADAMTS1, CDK8, NELL1, ZNF626, MAEA, ARMH4, ERVV-2, PRKX, SHISA9, ZNF7, PHF2, ZNF492, PSG5, OR2T29, SSX5, ZNF580, PCDHB13, TERT, CDH4, RESF1, VCX3A, OSR1, GLB1L2, LHFPL6, PCDHGA2, CST2, NPHP4, CRIPTO3, GDNF, GABRB3, CNTN1, ZNF90, CASK, BAGE4, ADAMTS17, ANKRD24, CYP11B2, FBXO27, KRTAP26-1, RBFOX1, ZNF12, ZNF776, FUT2, MAN2B1, GABRQ, VWC2, ZNF75A, SHISA6, OR4N2, IRX2, ZFR2, CD177, PCDHB7, RXFP3, ZNF415, COLEC11, OXTR, ZNF138, REG1A, PROZ, ZNF729, OR11H12, CT45A8, WWOX, ZSCAN1, TRIP12, ACVR1, KRTAP20-1, PCDHGA3, ZNF316, PRKAR1B, ADAMTS16, FAT3, FUT1, PRKG1, ZNF71, OR9G9, PLP2, ZNF543, GAS1, ATP10A, NLRP9, KIF15, CYP2C18, TLE2, APEX2, ZNF578, LRRC30, SYT3, FLG, MBL2, SAMD5, MROH9, ARHGEF7, GJD4, PARM1, CRX, RIMBP2, WDR36, ZIM2, TPSAB1, ZNF630, BTNL8, SH3GL3, FBN3, RARB, JMJD4, CYTL1, TIAM1, ZNF792, TPGS2, ARHGAP42, RNF148, KRTAP19-1, FGF21, OR4M1, ASB1, NRXN3, SDHAF3, ZNF234, MAN2A1, L3MBTL4, ASTN2, TPPP, PROM2, ZNF107, PPP2R1A, AURKC, SHANK1, TLE6, PIRT, ARHGAP44, PSG6, DEFB118, ZNF805, PAK5, SLC12A7, SLC38A5, A1BG, HSFX2, ZNF679, TPSG1, PLCB4, KDR, GABRA5, DIO2, MYRIP, NLRP4, ACTL8, MTNR1B, GRIK1, SSX7, SOX11, GAGE5, NRG3, DMRTC1B, LRRC55, GJA4, ZNF479, ZP4, CDH2, SYNJ2BP-COX16, ASMTL, SPANXD, CDC14C, CFP, OPCML, ZNF229, SOX9, REG3G, ZNF208, RASGEF1C, MCM4, USP26, ADNP2, ZNF184, PDZRN4, OR5AP2, GAGE13, ZNF101, FSHB, ATP5ME, ZNF891, OR7G2, KHDRBS3, ZNF121, CCZ1B, SPMAP2, EXO5, ZNF761, ZNF497, PLA2G2D, SULT4A1, ZNF510, NLRP11, USP17L20, MAPK9, ZNF439, SDR16C5, PCDHA8, SHC2, KRTAP21-2, ZNF611, ANKRD30B, SSX2B, ZNF134, REG1B, ZNF155, PRAMEF11, PCDHA3, EDRF1, SEC16B, PSD3, LRRC3B, YJU2, TMEM200A, CHCHD4, ZNF506, LRRC49, NRK, GRM6, CPPED1, SLC6A19, PCDHB5, SPAG17, ZNF597, MRPS2, AGRN, COX16, MGMT, ZNF791, NLRP13, NEXMIF, ARHGAP28, PLXNB3, ANHX, GORAB, ADAMTS2, ZNF320, B3GALT5, MMEL1, COL5A3, SYNJ2BP, ENTREP2, NPSR1, EVC, PCDHGC4, KIAA1143, ZNF559, CBLL2, DLX5, PCDHGA1, ZNF738, ZNF331, KRTAP12-2, MXRA5, ZNF682, SNURF, OTUD5, DOK5, MRPS12, FBXO17, SLC35G4, ZNF841, EPSTI1, FANCC, ADAMTSL3, ZFP69B, CDH11, DOCK1, SIPA1L3, PAGE1, FMO3, ZNF470, PPP2R3A, SSR4, TSPEAR, ZNF677, SUCLA2, FERMT1, TCF4, ARHGAP6, PLK5, JAKMIP1, HES4, DHRS3, CYP4Z1, ZNF84, ZNF559-ZNF177, LYPD1, AHSP, GAGE2E, OR2L5, PTCH1, SLC27A5, ZNF239, ZNF322, KRTAP10-6, ZNF92, ST8SIA3, SCART1, ERVV-1, USP14, PLPP4, ZNF713, TMEM185A, TXNL4A, REEP6, KRTAP15-1, FPR3, GPR32, EMC10, CCDC106, PLPPR1, LMNTD1, FASTKD3, ZNF548, ADAM21, ZNF471, ZNF816, SORCS2, PCDHB2, PCDHAC2, ZNF257, NAA60, OXGR1, CACNA1H, SSX3, GJB5, CNTNAP5, KLHDC7A, USP17L17, COL6A2, ANKRD20A1, LMX1A, ZNF514, CEP112, ROPN1B, TUBGCP3, DNER, PDZD4, TBX18, ARSF, KLHL29, KRTAP12-1, VCX2, CT45A2, USP51, NALF2, NMRK2, MYH14, IL9R, TBC1D25, PTCHD1, ZNF737, ID4, DEFB124, DEFB116, SHANK3, CT47A1, ATP2B3, PCDHGA5, PANX1, MC5R, CCDC7, SLCO1B3, SMIM17, FOXR2, OR9G1, CXCL12, AGAP1, PIM2, CSMD2, SLC10A3, KCNK1, CNTNAP4, ERCC6L2, XKR4, OR5M1, DUXA, ZNF182, TMTC1, MTNR1A, CT45A1, GAGE12H, SEC23IP, KRABD5, TRAPPC2B, ARAF, VAC14, ZNF37A, PCP4, PRAF2, DGCR6, COL5A1, HNRNPCL1, CTBP1, WDR70, CDH13, AACS, IL1RAPL1, RND3, GLB1L3, CT45A3, DUSP22, CCNQ, DCDC2, ZNF324, OR2M5, SPACA5B, IGSF21, F11, KRTAP13-4, UBA2, FTO, EBF3, GNG13, KRTAP21-1, ZNF569, L1CAM, PCDHGB2, WDR27, FGF9, LRIG3, CXorf51B, SPIN2A, GPKOW, LAMA1, GALNT9, PERM1, CYP4X1, ZNF564, MEX3D, PTPRT, FHIT, ZNF718, EPHB1, XDH, DLX6, WDR45, TPTE2, CELF4, ZNF117, PCDHGA9, ZNF600, TMEM132D, LOC100533997, SDK1, RDH13, NT5C1B, OR8U3, SLC35F4, SRPK3, PQBP1, MAGEA12, KIF25, ZIM3, SNRPN, ZNF419, OR7E24, DACT2, CT47A2, CT47A5, ZNF836, TRIML1, CHCHD3, GGTLC1, KCNU1, MUC5AC, CFAP46, GDI1, OTUD7A, ZNF878, OR5M10, CD99, PCDHA2, CD1E, FAHD2A, MMP16, OR2J2, LY6E, BFSP1, ZNF837, KIAA1328, ZNF442, ZSCAN32, SSC5D, TAF7, ZNF44, DHCR7, PRKD1, DOCK3, WASF3, NPBWR1, F10, CT47A4, UBL5, PDGFA, PARD3, AMN1, OR2M3, APBA2, ZNF599, ZNF536, ALAS2, ATP8A2, OBSCN, PRICKLE3, SYDE1, HS3ST3B1, PAGE5, TFE3, ZNF33B, ZNF784, WNT7A, ISG15, PLPP2, PCDHAC1, LGALS9B, AMELX, RYR2, PEG3, LRRTM1, MC3R, CEP72, AMACR, SPOCK1, PAPPA2, PRIM2, CYP11B1, ZDHHC15, WDR72, OR7D2, ZNF585B, ZNF850, CHRNA4, ZNF607, RRAGB, OR1F1, AMER3, ZNF2, ZNF568, FRG2, VWA5B1, KCNC3, OR2M2, KCNG2, PBX1, TMC5, PLA2G5, TRIML2, USP17L11, PSG11, TPSD1, ZNF701, SPANXB1, ADGRL3, GRK1, DEFB119, PLXNA4, ZNF486, ZNF616, ZNF565, KRTAP8-1, RASEF, DNAH5, GAGE8, GOLGA8T, PXDN, KCND1, FAT1, ZNF26, TSHZ2, SGCG, CNTNAP2, PCDHGB3, KRTAP10-7, DOCK4, PRRG3, ADAMTSL5, KRTAP13-1, SCAND3, ZNF284, ZNF717, ZNF583, OR1A2, ZNF32, POGK, FIZ1, MCF2L, CLEC3A, XAGE3, PRLR, ZIC3, NTN5, ZNF501, C19orf18, ZNF264, ZNF57, ZNF782, ZNF614, MAP1LC3C, ZNF211, SPATA31E1, PCDHA10, CERS3, XAGE5, TRPC5OS, NEGR1, ZNF383, ZNF627, KRTAP10-5, FAM78B, ZNF416, COX10, UQCRFS1, FAM110C, CTDP1, MUC2, BMPER, NCR1, OR7D4, ZNF354C, BANP, SIN3B, DCC, ZNF266, SPANXN2, AKR1C8, PNPLA7, ZNF347, ZNF681, ZXDB, ZFP30, OR2J3, HMGB4, F2RL3, PCDHB4, RAB12, UTP14A, ZNF77, CTAGE1, PIGG, SPIDR, GRIN2B, OR1D5, OSBPL11, SNTG2, PNCK, OR9G4, CYP4B1, KRTAP24-1, DDX51, ALG1, FANK1, WDR13, ZNF418, CYP4A22, CT45A7, ZNF136, KRTAP6-1, PPP1R2C, TMEM270, ZNF256, CLXN, FBXO25, HERC2, PIP, CWH43, GRM8, OR2L13, IZUMO1R, SYNDIG1, ZNF527, DNASE1L1, ADCY1, ZNF519, KLKB1, LINS1, AFDN, AMER1, UBL4A, MIPOL1, PCDHA11, PLD5, CT47A10, OR2T5, CACNA2D3, SPANXN5, DNAAF5, DLGAP2, ZNF223, RBFA, GPC4, RGS9, PFKFB1, TEKTL1, STK31, GHITM, GAGE12B, PDXDC1, MADCAM1, SBK2, PAPPA, KRTAP19-2, ZNF132, ZNF808, ZNF585A, CYP4V2, MAGEA4, ZNF454, WDR87, LMF1, PCDHA9, ZNF345, CLDN17, ZNF766, ZNF461, COL6A1, GARIN5A, LIPI, TP53TG3D, ZNF563, ZNF225, CYP2E1, GAGE12E, ADAMTS18, KRTAP25-1, MAGEA3, CXADR, CEP290, GAGE12C, GAGE4, PENK, CMPK2, OR14J1, ZNF852, TMEM200C, MAGIX, HSD17B3, ASPDH, ADAM20, OR4C12, CD1A, ZNF844, FAM50A, ZNF846, ATP23, ZNF879, GLT6D1, ZNF181, ARSH, ZNF354B, ADAMTS5, ZNF268, VN1R2, GAGE10, CTAG1B, WDPCP, AADACL3, TSLP, HHIP, LRRC4C, CCDC22, ZNF43, KNDC1, CCNY, HNRNPCL3, ARHGEF10L, VAT1L, NPTX2, ZNF491, ARHGAP39, PCDHGB4, LRRC4B, PRKN, ZBTB14, BCORL1, PCDHGA4, ZNF93, ANKRD36, MAGEL2, TWIST2, CDYL, ELK1, RTL4, ZNF28, TEX29, METTL27, PRRX1, SHH, NRP1, USP29, TBX3, ZNF735, SASH1, BBOX1, AXIN2, FNDC1, ZNF721, PCDHGA11, CXCL13, GAGE2D, DMD, KRTAP10-8, CLPTM1L, ADCYAP1, PRAMEF2, KRTAP10-10, NTRK3, USP17L21, USP17L15, GAGE12D, MAGEA9, ZPBP, ASB12, OR2AK2, APLNR, MUC16, TEX36, CCDC178, SYCE1, BDNF, SOX5, ZNF250, ZNF433, PCDHGC5, PAX7, CDH8, SIGIRR, ROBO1, SBK3, GPR39, GABRG3, NPAS3, PCDHGA12, PRAMEF7, NLRP7, PODXL, PPP2R3B, ZNF799, ZNF610, RASIP1, SSX1, ERC2, ENKUR, ZNF468, AGBL1, GFPT2, TAS2R1, C1orf94, BTNL3, ZNF540, JOSD2, NLGN4X, GPR148, CASP14, ZNF595, ZNF667, ZFP69, ZSCAN22, MAGEA2B, ZKSCAN7, CEP128, POM121L12, CSMD1, COL24A1, RTL6, CNTNAP3, SH3BP4, SLC6A8, BRINP2, RAD18, SSX2, RABL2B, LARGE1, CHIC1, ZNF14, GRIA1, RNF225, ZNF790, ZNF551, OR4M2, ZNF16, IGSF5, ZFP14, ZNF17, MAP2K4, FRMPD4, PAX1, EBP, KRTAP20-2, POTED, CCL25, FAM13C, PPP1R3F, ZNF154, CT47A11, PCDHGA8, DEFB115, TRHR, SPIB, KIF16B, SPATA31D3, CACNA1A, FUT8, ZNF285, CLDN8, MIB1, ZNF814, PRAMEF1, PDE6B, IBA57, DEFB121, TRPC5, KIAA1217, IRX3, MAGEA9B, SERPINA7, FOXP3, ACVR1C, ZNF350, HYDIN, HDAC6, ACP7, TBX15, SH3YL1, TIMM17B, MYBPC2, GATA6, KLF8, AVEN, BARX1, SORCS1, ZNF20, GATA1, ZNF426, USP17L10, ZNF8, CTNNA2, ETFBKMT, FAM156B, CST4, FRG2C, RBM3, ZNF180, GNAL, SLITRK2, ZXDA, SPANXA2, EPS8L1, SLC35D2, CELF2, PXDNL, PCDH19, ZMAT4, IRX1, FHOD3, BGN, ZNF391, HS3ST4, PRPS2, ZNF417, RAI14, KIF1A, DKK1, PAEP, FZD8, ZNF584, H3-5, MKRN3, FLNA, AGPAT4, BNC2, ZFP28, ALLC, SSTR5, CCDC90B, PLA2G2E, DMRT2, OR2T1, SSX4B, KRTAP19-8, ZNF235, GP6, AGBL4, OR5AK2, NLRP2, KCNIP3, NSMCE3, SAMD3, ZNF135, COX11, KRTAP19-5, ZNF432, BMP4, MEX3C, GAGE6, PSG2, ATP6V1H, CTSL, PABPC1L2A, B3GAT1, TPGS1, MAGEE2, HS3ST3A1, CD1C, ZNF429, IGSF9B, TOM1L1, PWWP3B, TAS2R39, COBL, PLA2G2A, VN1R1, ZSCAN4, CT47A7, MAGEA11, ZNF85, EGFR, PRICKLE1, EVC2, OR2T6, ZNF534, ZNF550, ZNF485, ZNF880, OR4N4, SLC66A2, GALNT17, TAFA5, SMOC2, ZBTB45, PCDHB6, LAGE3, NXF2B, EMD, SPACA7, SOX1, PRAMEF4, PCDHB16, OR4C13, AVPR2, BCAP31, SLC1A6, ONECUT1, FTCD, KLHL14, PFKP, TNS3, RYR3, SNCAIP, FSCB, TINCR, ZNF493, NR2F2, KRTAP10-9, CREB3L3, THOP1, ZC4H2, HCN1, LCN1, LANCL3, STX2, CT47A3, ZNF260, LYPD5, ZNF83, PSG4, ZIK1, RAP2A, ZNF525, CTNNA3, CYP2C19, OR6V1, DPRX, SLC44A5, IDH3G, AHCTF1, ZNF524, VAMP7, ADAMTSL1, ABCD1, PROX1, FOXA2, ZNF441, PLXNA3, BAGE3, AKR1D1, ZNF460, FAM216B, PRAMEF9, MPHOSPH8, ZNF573, ZNF224, PHEX, ELF4, ZNF773, PIN1, NBEA, USP17L18, DLGAP1, PABPC1L2B, SSUH2, SACS, SLC41A3, ZNF570, CT47A8, KRTAP6-2, ZNF765, GLT1D1, KRTAP22-1, GYG2, ZNF69, SYN1, CCDC198, DCAF4L2, OR2M7, PTPRN2, OR2L2, DCDC2C, TBC1D22A, ZNF813, GPC6, CHST9, PCDHGB7, NLRP8, ZNF174, KCNA4, SLC35F3, FLRT2, SOD1, SYP, ZNF25, MEX3B, TMEM238L, ZNF431, PCDHB14, AADACL4, OR4Q3, C6orf118, ZNF749, ZNF41, KRTAP12-4, ZNF669, CLPP, ZNF709, CHCHD2, DNAH9, ZNF582, IZUMO1, KRTAP19-7, IMMP2L, MRPS5, PCDHB8, PCDHGB1, ADGRB1, DCDC1, SLC25A21, PIWIL1, RUSF1, ST6GAL2, PCDHGC3, CD1B, AQP4, ZNF544, PIERCE1, TBC1D3H, SOHLH1, SPACA5, SLC6A5, NGF, ZNF684, TUBA3C, ADRA2C, C11orf87, ZNF581, ZNF587, PLEKHG4B, EYA1, LDOC1, GAGE12F, RGPD4, NCAPG2, TOX3, ZNF480, TASP1, BOD1L2, LRTM1, HHIPL2, ZNF226, KRTAP19-6, THSD4, SEMA6D, HACL2, TPO, FBXO15, PAGE3, PCDHA6, PLCB1, TRIM49B, OR14C36, ZNF200, ZNF560, MAMSTR, ARHGEF9, PRDX4, AGXT2, PTPRM, CBLN1, UXT, PLA2G2C, CALN1, GABRA3, TCP11X2, TFDP3, ZNF45, RGS7, UNC13C, ZNF649, KCNS3, SYN3, ZNF233, ZNF708, TJP1, GRM7, MIER2, SPATS1, ZMYND11, ITIH6, ZNF554, RNF133, ZNF547, CEACAM20, RORA, KIF2B, KRTAP11-1, VN1R4, C16orf78, POTEJ, CT45A6, YJU2B, NUDT10, IL1RAPL2, OR2T12, ZNF699, KAZN, ZNF490, ZNF91, SEC61G, ZNF853, ZNF606, HUNK, EFCAB6, AKAIN1, WSCD1, FAM20C, ZFP37, ZNF222, ELAC2, HSFX1, FBXL7, GAGE12I, CCDC120, FRMD1, HAUS7, FBXL12, ZNF177, GPR83, NPAP1, GJB4, GABRE, DNAH14, FREM3, ZNF671, ITPRIPL2, HDAC9, ZNF528, ZNF274, PCSK1N, PSG7, OR2T3, DAPK1, TIMP1, ZNF160, CYP2C8, NT5C1B-RDH14, TAF4, APC2, ALKBH7, ZNF724, OLFM1, NDN, DIP2C, ATPSCKMT, ZNF324B, LONRF1, OR2L8, ZNF462, CADPS2, SLC25A26, SNX19, KRTAP6-3, PTPRG, OPRK1, ISM1, PCDHB15, CT45A9, MTUS2, CT47A12, PLCXD1, MAL, ATF7IP2, ZNF835, MAGEA10, TPSB2, TTC34, ZNF613, SARS2, REM1, RLIM, CST7, CLEC19A, OR2T34, ZNF567, CTNND2, PTGFR, CLNK, OR3A2, CBLN4, EBI3, KRTAP7-1, PDE1C, FMN2, ISX, TEKT5, GAGE2B, C16orf82, BAGE5, PRAMEF8, ZNF35, ZNF732, MYOCD, MTMR8, ARSL, NOX3, PDE10A, ZSCAN18, ZNF530, CLEC11A, HTR1E, RPS5, COMMD5, CT45A10, ZNF443, ATP10B, GRIPAP1, F7, ZNF577, SHOX, PLEKHN1, SUV39H1, ONECUT2, SOX3, NR1H2, OR5M11, ZNF197, OR1M1, GAGE2C, ZNF446, OR1D2, PTPRB, KRTAP13-3, KCNMB4, ZNF566, ZNF571, DSCAM, FTSJ1, RFPL4AL1, ZNF845, TMEM255B, RNF32, OR2T2, ZNF124, ZNF254, PASD1, PRL, TMEM114, NEK10, SNTG1, LCN9, PCDHB12, PCDHA7, TRIM24, NRSN1, UBE2V2, GAGE7, PRAMEF6, ZBED1, TIGD7, N4BP1, RBMS3, IPO5, GAS6, ULK4, USP17L2, GAGE2A, BTNL9, TYW1B, B4GALNT4, NAT2, KRTAP10-1, ZNF875, NFIB, TSNARE1, MYT1L, EDA, CT47A6, SLC25A2, PTPRS, WNT5A, BECN2, MAGI2, LSM14B, PCDHGB6, KRTAP10-4, UBE2E2, KRTAP19-3, DCLK1, UBXN10, OTOS, ZNF680, NSMF, MRPS17, OR3A1, INPP4B, TTC32, PCDHB3, FAM3A, KCNQ2, KRTAP10-11, ZFP82, OR7G3, SNED1, ZNF146, OR7C2, ADAMTS12, KLHL17, ZNF157, MAGEA6, WDR7, OR2T4, CIMAP1D, ZNF823, OR2Z1, ZFP42, GAB3, PRAMEF12, AGTR2, ZNF227, CLDN3, SEMA5A, DMRTC1, ZNF273, CYP4A11, ZNF883, ZNF221, NAT1, ZNF487, PCSK2, RGS6, CT45A5, DUSP26, CTNNB1, SLC10A2, SRD5A2, ANGPTL6, FECH, PUDP, BAGE, PCDHB10, ZNF248, ZNF34, MAGED2, ZNF605, PRMT3, ZNF678, CTAG2, MAGEA2, PSG8, ATP11A, HSBP1, ZNF98, GAGE12J, OR11H2, SLC6A18, FRG2B, GPR158, ZNF33A, OR9A2, GTPBP6, PCDHGA7, ZNF529, KRTAP13-2, ERV3-1, OR5M9, OR1D4, TEKT4, KRTAP23-1, TBC1D3F, ZNF100, GOLGA8J, SGCZ, STK32B, DLG2, OR5M3, ZNF736, TPRX1, ACER1, BACE2, C1QTNF8, XG, NUPR2, DPP10, EZHIP, ZNF30, NALCN, CXorf51A, OR2C1, USP17L12, SIRT6, GAGE12G, GJB3, ZNF726, ZNF579, POTEH, USP17L13, CRMP1, PIK3C2G, SLC39A11, PSG9, ZNF562, MEFV, OR1A1, COL20A1, CACNA1F, UBE3A, C19orf25, SHANK2, CST3, EMP2, FZD10, PSPN, RDH14, ZNF195, CA10, KRTAP20-4, SPANXA1, ZNF555, ZNF660, NLRP5, NOC2L, ZNF772, OR2L3, PCDHGA6, AUTS2, ZNF552, WAS, MAGED4, PACRG, PRTFDC1, FAM236A, SLC25A6, NKD2, POTEA, RAMP3, POTEC, ERAS, GML, ASTN1, SAGE1, PSG3, CLDN4, USP17L7, DDX10, ZNF251, EDA2R, KRTAP19-4, ZFP2, ZNF670, RPSA2, SNX29, ATP6AP1, ZNF596, HDGFL1, OR1G1, IKBKG, DPP6, PCDHB11, CFAP90, TPTE, ZNF586
Column: pone.0173723.s008.xlsx-A_genes_in_dLOCKs-granulocyte_AML_A_alpha0dot95
Caption: Table A in **S7 Table**  Gene sets.This file contains ten tables labeled A–D.(XLSX)  Click here for additional data file

Genes (767): ARHGAP44, RNF225, ZNF430, ZNF431, RGS6, PDE6B, TRIML1, CDX4, ERICH1, GABRQ, PSG4, VCX2, HSBP1, SCART1, KRTAP15-1, C6orf118, TMEM200C, ZMYND11, FRG1, APBA2, A1BG, ZNF709, ENTREP2, ZNF571, MAGEA10, ZNF681, ZNF813, NLRP9, ZSCAN32, PCDHA4, ZNF260, ZNF14, PCP4, ZNF155, TMEM18, ZNF552, IZUMO2, ZNF491, SLC39A11, ANKRD30BL, GRIK1, RPSA2, ZNF568, RBFOX1, ATF7IP2, TTC34, CDH4, ZNF154, BAGE5, KRTAP20-4, NPAP1, ZFP14, ZNF551, ZNF20, AKAIN1, SLC25A2, ZNF727, ZNF493, ZNF829, TEX101, ZNF135, ZNF714, PPP1R2C, ZNF554, CCDC120, PCDHGB5, BAGE4, ZNF556, ZNF284, ZNF350, ATP10A, GRIN2A, ZNF429, CBLN4, ZNF492, AFDN, OR7D2, CYP4V2, OR7G1, PXDNL, CYP2C8, DNASE1L1, CHCHD2, RPL10, FPR3, PABPC1L2B, ABCD1, TMEM132C, KRTAP6-3, NLRP5, HDGFL1, ZNF283, FRG2, BANP, ZNF83, ZNF263, RAB12, PRICKLE3, ZNF675, ZNF605, PCDHB14, PCDHGC3, ZNF227, PIWIL1, DMRTC1B, SHOX, SOX1, ZNF765, MTNR1A, ZNF354B, MKRN3, ARHGAP28, PCDHA10, PPP1R3F, MACROD2, F11, RORA, ZFP28, PCDHA11, OR7D4, ZNF415, ZNF77, ATPSCKMT, ZNF181, ATP6AP1, C2CD4C, ZNF665, TRIML2, ARHGAP39, ZNF716, PCDHGA7, ZNF134, TMEM114, SUV39H1, GABRE, TJP1, KRTAP13-3, ZNF600, WDR27, NPHP4, ZNF586, NLRP13, ZNF285, PARD3, ZNF607, GLT1D1, CYP2C18, ZNF254, ZNF8, ARSF, TUBGCP3, NLRP11, OLFM2, ZNF878, PRRG3, HDAC6, ZNF587, ZNF548, ZNF25, ZNF844, OR7E24, SCGB2B2, ZFP42, ZNF772, IRX2, CACNA2D3, PCDHGB3, ZMAT4, FAAH2, KRTAP23-1, GPKOW, PASD1, ZNF506, PCDHB12, PABPC1L2A, TCERG1L, TMEM238L, LIPI, PLP2, RRAGB, GRM7, ZNF610, PLXNA3, PRL, PCDHGC4, ZIM2, ZNF266, TEKT5, ACTR3B, SYN3, ZNF529, NSMCE3, LAMA1, PNCK, ERVV-2, MC5R, KRTAP19-5, ZNF846, PDGFA, ZNF736, ZNF91, ZBTB45, ZNF519, ZNF85, PCDHA1, DLGAP1, AURKC, BCAP31, ZNF160, CSMD1, UBL4A, FRMD1, RFPL4A, ZNF112, PCDHB1, SMOC2, ZBTB14, DUSP9, ZNF737, EMD, NLRP4, AUTS2, ZNF587B, DIP2C, ZNF708, KRTAP13-4, ERVV-1, ZNF567, GLOD5, TMEM132D, WAS, ZNF490, SYCE1, FATE1, PCDHB8, ZNF677, DPY19L1, FAM3A, ZNF749, ZNF470, ZNF117, PCDHB3, ELAC2, WDR45, FRG2B, ZNF101, PCDHB4, ZNF793, PIRT, ZNF92, ZNF34, ZNF442, UBE3A, ANKRD30B, KRTAP6-2, NLGN4X, ZNF525, NAA60, CD177, ZNF222, ZNF100, FBXL7, ZNF90, OPCML, CYP2C19, ZNF569, ZNF763, CSAG1, ZNF544, HS3ST4, NCKAP5, ZNF256, ZNF174, OR1F1, ZNF625, PFKP, DSCAM, PCDHAC1, PCDHB16, CHST9, OR2Z1, GRIPAP1, CNTNAP2, ZNF534, ZNF701, ZNF540, PIM2, SPATA31D3, MEFV, ZNF264, ZNF132, ZNF717, KRTAP19-2, MYOCD, MAGIX, SGCG, ZNF426, TMEM132B, ATP2B3, UBL5, ZNF418, CLDN17, CHFR, ZNF561, ZNF354C, LYPD1, WTIP, ZNF302, ZNF570, ZNF616, B3GALT5, COL5A3, VIPR2, COX11, CIMAP1D, ZNF44, ZNF468, PCSK1N, PTPRM, ZNF728, OR1M1, ZNF724, ZFP30, TFE3, TPGS1, ZNF816, ZNF614, POTEC, KRTAP19-3, VSTM2B, ATP13A1, ZNF136, ZNF550, ZSCAN1, ZNF235, PIN1, SLC10A3, ZNF71, EMP2, SPTLC3, MC2R, SACS, ZNF121, RIMBP2, ZNF471, ZNF26, ZNF17, PCDHA13, KRTAP25-1, ZNF28, SHISA2, PCDHB13, MC3R, PTPRN2, GABRA5, ZNF229, VN1R1, PEG3, SPMAP2, GATA1, DMRTC1, LINS1, CEACAM20, KRTAP20-1, ZNF225, ARSH, SDK1, PCDHA7, SYP, KIF25, ZNF479, PSG6, LRTM1, KRTAP19-4, TRIM24, ZNF180, ZNF875, CSAG3, AACS, IGSF5, ZNF835, ZNF808, MPHOSPH8, KRTAP19-7, KRTAP19-6, PCDHB9, CACNA1A, GJD4, VCX3B, ERAS, PCDHGA1, TIGD7, VCX3A, ZNF84, ZNF761, DACT2, SHFL, ZNF791, HERC2, COLEC11, TLE2, PCDHB7, LRRC30, ZNF585B, ZNF879, C19orf18, ZNF253, GRM6, FZD10, TPTE2, ZNF564, ZNF177, CYP2C9, PCDHGB4, SPATA31D1, ZNF597, ZNF324, ALG1, BRINP2, SNX19, MAGEA4, ZNF383, GABRA3, ZNF837, EEF2KMT, ZNF558, SHC2, DNAH9, PSG5, ZNF221, RPS5, PUDP, PQBP1, ZNF93, WDR72, ZNF547, TBC1D22A, SNURF, KCNC3, FBXL12, ZNF43, ZNF441, THOP1, SPIN2A, ZNF528, PCDHGA6, OR2C1, ZNF347, PCDHA5, ZNF649, ARSL, ZNF577, ZNF599, KRTAP20-2, MXRA5, CASK, ADAMTS1, ZNF345, PCDHAC2, ZNF107, ZNF726, PSG9, NCAPG2, CCDC22, FOXP3, ZNF845, TRAPPC2B, TAFA5, KIF16B, PXDN, ZNF682, BNC2, SNRPN, ZNF223, KRTAP27-1, PTPRT, MYT1L, PCDHB5, NPR3, NR1H2, ADARB2, AJAP1, LARGE1, CNGA2, ARHGAP21, ZNF799, SPATA19, AQP4, BAGE3, TYW1B, PCDHGA5, ZNF814, ZNF320, GABRB3, ZNF613, TUBA3C, ZNF805, YJU2B, ZNF30, GYG2, NAPSA, PCDHGB6, DCC, ZNF730, CCDC171, FOXR2, DPP6, IGSF9B, USP29, ZNF461, SOX9, AGBL4, TAF4, ZNF549, ZNF33A, ZNF432, GDI1, FZD8, ZNF792, KLF8, NPSR1, CDH2, ZNF584, FAM236A, ZSCAN4, TLE6, NR2F2, KLKB1, PCDHGA11, ZNF667, DCDC2C, ZNF446, ZNF75A, ZNF626, ZNF138, ZNF462, ZNF527, BMPER, OR11H12, POTED, ZNF735, KRTAP19-1, MAGEA2, MUC16, ZNF816-ZNF321P, PCDHA8, ZNF766, ZNF790, PIGG, PCDHGA10, ZNF454, CYP2E1, PCDHA2, PCDHGB1, KRTAP24-1, PCDHGA8, ALLC, PSG7, BACE2, PCDHGC5, DYNC2I1, NUPR2, ZNF317, ZNF200, STX2, ZNF417, ZNF615, PSG2, ZNF776, PCDHGB7, KRTAP13-2, KIAA1328, UBA2, ZNF274, PCDHB2, RDH8, FRG2C, MAGEA12, ZNF671, ZNF700, MIER2, GABRG3, MTNR1B, ZNF585A, ANKRD30A, SLC27A5, PCDHGA4, ASTN1, NDN, DPRX, ZNF273, ZNF530, ZNF234, PSG1, PSG3, TIMM17B, ZNF880, ZNF497, AKR1D1, ATP5ME, KCND1, ZNF416, SEMA5A, PPP2R1A, OR7G2, POM121L12, AGTR2, PCDHA3, SLC6A8, DUSP26, PCDHGA2, SOX11, UQCRFS1, ZNF440, ZNF699, ZNF566, ZIK1, ZNF480, ZNF382, FAT3, SPACA7, FAM50A, VN1R2, ZNF555, CCNY, ADAMTS16, DUXA, PCDHGA12, CALN1, ZNF33B, ANGPTL6, LYPD5, IRX1, WDR87, CCNQ, L3MBTL4, MBD3L1, ZNF224, PCDHGA3, MAGEL2, ZFP2, CLDN8, CACNA1F, FAM20C, ADAMTS2, KRTAP20-3, ZNF57, LOC100533997, MAGEA2B, ZNF611, KRTAP22-2, PCDHB6, VN1R4, ZNF230, THBS2, ZNF69, MAGEA3, ZNF680, ZNF233, PDE10A, PCDHGB2, PCDHB11, PAPPA2, FAT1, ZNF251, KRTAP6-1, PCDHGA9, TPO, ZNF738, NRXN3, ZNF679, MADCAM1, BAGE, SHISA6, ZNF404, KIAA1217, ZNF562, KCNU1, CMPK2, ZSCAN18, GALNT17, ZNF559-ZNF177, OR7G3, PSG8, MAGEA6, NTM, ZNF439, ZNF543, ZSCAN22, ZNF627, ZNF836, ONECUT1, ZNF208, ARSD, FLNA, ZNF329, OTUD5, KRTAP13-1, PRAF2, ZNF248, ZIM3, ZNF573, MAN2B1, OCA2, PPP2R3B, PRKX, ZNF324B, SNTG2, TAF7, C16orf82, ZNF304, ZNF486, ZNF850, ZNF226, ISX, ZNF841, ZNF331, PCDHB15, ZNF773, SIPA1L3, SMIM17, LAGE3, NAP1L2, ZNF578, RFPL4AL1, ZNF559, PCDHB10, TOM1L1, TAS2R1, ADAMTS5, ATP8A2, CERS3, ZNF560, ADAMTS17, ZNF433, MAP2K4, TPTE, PCDHA12, DLGAP2, ZNF823, PSG11, ZNF45, TP53TG3D, ERV3-1, ANOS1, COBL, MYH14, ZFP82, ZNF419, ZNF99, ZNF211, KRTAP26-1, ZNF460, CDH13, ZNF563, CELF4, ZNF420, ZNF443, ZNF606, ZNF721, KRTAP22-1, PCDHA6, GPR39, SLC35A2, PCDHA9, PLPP2, NLRP8
Column: pone.0173723.s008.xlsx-A_genes_in_dLOCKs-granulocyte_AML_A_alpha0dot99
Caption: Table A in **S7 Table**  Gene sets.This file contains ten tables labeled A–D.(XLSX)  Click here for additional data file

Paper: PMC5354391 (part 14 of 19)
